Source: Rummagene, which extracts columns of genes from supplementary tables. Genes are given as human symbols even where the study used another organism, and not in the table's order.

Genes (5): MMP1 TIMP1 MMP3 GAPDH MMP13
Column: 41413_2019_Article_77.nxml--mRNA
Caption: USA. All primers (the working concentration of each primer was 0.4 μmol·L−1) in Table **2**  The primer sequences of the housekeeper genes and related genes designed for qPCRGAPDHCOL-IIAggrecanMMP1MMP3MMP13TIMP1BCL-2TNF-α

Paper: PMC7010777
